Paper: PMC9217162
Source: Rummagene, which extracts columns of genes from supplementary tables. Genes are given as human symbols even where the study used another organism, and not in the table's order.

Column: Table2.XLSX-TMT-PROTEINS-Gene_Symbol
Caption: Click here for additional data file
Genes (146): A1BG A2M A2ML1 ACTA1 ACTA2 ACTB ACTG1 ACTG2 AFP AGT ALB ALDH18A1 ALDOA ATOX1 AZGP1 BTD C3 CA6 CAPG CAT CD14 CDH1 CFB CGREF1 CLU CORO1A CORO1B CORO6 CRISP3 CSN1S1 CST3 CYP4B1 DSC2 DSG1 DSG3 DSG4 EEF1A1 EEF1A2 EFEMP1 ENO1 ESM1 EZR FABP4 FABP5 FGA FGB FSIP1 GALNT6 GANAB GAPDH GC GIN1 GOLGA3 GOLM1 GRN H1-2 H2AC20 H2AC6 H2BC21 HP HSPA2 HSPA8 HSPB1 IGK IGL IGLL1 ITM2B KLK1 KLK10 KRT10 KRT14 KRT18 KRT3 KRT5 KRT6A KRT6B KRT7 KRT73 KRT75 KRT79 LALBA LCP1 LDHA LDHB LGALS7 LGALS7B LIPF LPO LRG1 LTF LYPD5 MDH1 MIF MSMB MUC19 MXRA8 NUCB1 NUCB2 P4HB PAEP PDIA3 PDZD8 PEBP4 PFN1 PGAM1 PGAM2 PGD PIGR PKM PLS3 PPIA PRDX1 PRDX4 PSAP QSOX1 S100A11 S100A12 SBSN SDF4 SERPINB4 SERPINB6 SFN SH3BGRL3 SOD1 SPARC TALDO1 TCN1 TF TFF3 THBS1 TIMP2 TKT TMOD2 TPI1 TPM2 TPM3 TPM4 TTR UBB VIM VMO1 WFDC2 YWHAB YWHAG YWHAH YWHAQ

Column: Table1.XLSX-PROTEINS-Gene_Symbol
Caption: Click here for additional data file
Genes (266): A1BG A2M A2ML1 ACTA1 ACTA2 ACTC1 ACTG2 ACTN1 ACTN4 AGT AHSG ALB ALDOA ALDOC ANXA1 ANXA5 AOC3 AP3D1 APOA1 ARF3 ARF5 ARHGDIA ARHGDIB ATOX1 ATP5F1A ATP5F1B AZGP1 BPIFA1 BPIFB1 C2 C3 C4BPA CA6 CALU CAMP CAP1 CAPG CAT CD14 CDH1 CFB CFI CFL1 CFL2 CGREF1 CHRNA5 CLU CORO1A CPE CSN1S1 CSN2 CSN3 CST3 CSTB CTNNB1 CTSD DBI DES DNAH7 DNAJC3 DNASE1 DSC2 DSC3 DSG1 DSG3 DSP EEF1A2 EEF2 EFNA1 ENDOU ENO1 ENO2 ENO3 ENPP3 ESM1 EZR F5 FABP3 FABP4 FABP5 FGA FGB FGG FOLR2 FSCN1 GALNT6 GANAB GAPDHS GC GDI1 GFAP GLRX GOLM1 GPI GSN GSTA3 GSTA5 GSTM1 GSTM2 GSTO1 GSTP1 H2AC25 H2AZ1 H2BC14 H2BC21 H2BC3 H3-5 HMGN2 HP HPX HSPA1A HSPA1L HSPA2 HSPA5 HSPA8 HTRA1 IFI30 INA JUP KLK1 KLK10 KRT10 KRT14 KRT15 KRT17 KRT19 KRT20 KRT3 KRT34 KRT40 KRT5 KRT6B KRT71 KRT72 KRT74 KRT75 KRT78 KRT80 KSR2 LALBA LCP1 LDHA LDHB LDHC LGALS3 LGALS7 LGALS7B LIPF LPO LRG1 LTF LYPD3 LYZ MDH1 MMP9 MPO MSLN MSMB MSN MUC19 MYL6 NDST1 NME1 NME2 NPC2 NUCB1 NUCB2 OPLAH ORM1 P4HB PAEP PARK7 PDIA3 PDIA6 PDZD8 PEBP1 PEBP4 PFN1 PGAM1 PGAM2 PGD PGK1 PGLYRP1 PHB1 PIGR PKLR PKM PKP1 PLS1 PMP2 PNP PPIB PPIC PPIE PRDX1 PRDX2 PRDX4 PRDX6 PRSS23 PRSS8 PSAP PYGL RDX RETN RHOA RHOC RPS27A S100A12 S100A2 S100A7 S100A8 SBSN SCGB2A2 SDF4 SDS SELENBP1 SERPINA1 SERPINA3 SERPINB1 SERPINB5 SERPINB6 SERPINB8 SERPING1 SERPINI2 SFN SIL1 SLC4A1 SPARC SPINK5 SPON2 TAGLN2 TALDO1 TCN1 TF TFF3 THBS1 TIMP2 TKT TMSB10 TPI1 TTR TUBA1A TUBA1C TUBA8 TUBB TUBB1 TUBB3 TUBB4A TUBB4B TUBB6 UBA52 UBB UBC UBE2N UGT1A1 URB2 VAT1 VCP VIM VMO1 VNN1 WDR1 YWHAE YWHAG YWHAH YWHAZ

Column: fgene-13-867909.nxml--Gene_symbol
Caption: E than other non-estrus stages (PE, ME, and DE) is presented in Tables 4, **5**  List of downregulated proteins during estrus (E) vs. proestrus (PE), metestrus (ME), and diestrus (DE) stages using TMT-LC-MS/MS analysisCATHL7—CATHL2CYP4B1IGL@BDA20LOC524810A2MLOC525947HPCRISP3FOLR1; FOLR3LOC524080PIP; LOC107131147LOC100847724FABP5BPIFA2AMIFKLK1SCGB1DLOC100297192CLUPLS3S100A11MUC19FCHSD1LDHBSBSNEFEMP1LOC512548; SLPIIGLL1HIST1H1CLDHALALBAIGJ; JCHAINAZGP1ESM1IGHMCST3TFF3LTFLOC104969118A2ML1AFPCathQSOX1CATCATHL4; LOC786887SERPINB4
Genes (30): A2M A2ML1 AFP AZGP1 CAT CLU CRISP3 CST3 CYP4B1 EFEMP1 ESM1 FABP5 FCHSD1 H1-2 HP IGL IGLL1 KLK1 LALBA LDHA LDHB LTF MIF MUC19 PLS3 QSOX1 S100A11 SBSN SERPINB4 TFF3
